Paper: PMC3658892
Gene lists read by software from the paper's tables and supplementary files (Rummagene). Names were converted to human gene symbols, whatever the organism studied; row order is not kept.

Column: 1471-2393-13-112.nxml--PDPI-R-J
Caption: correlations were either not significant or under 0.491 as shown in Tables 5 and **6**  Spearman’s correlations between factor-to-factor and factor-to-Total of PDPI-R-J postpartum version (N=76)Total scaleF3F4F5F6F7F8F9F10F11F12F13
Genes (10): F5 F3 F12 F8 F9 F7 F10 F2 F11 ATP5PF

Column: 1471-2393-13-112.nxml--Unnamed_0
Genes (9): F8 F11 F3 F10 F9 F7 F12 ATP5PF F5
